Paper: PMC3099419
Gene lists read by software from the paper's tables and supplementary files (Rummagene). Names were converted to human gene symbols, whatever the organism studied; row order is not kept.

Column: v1.xml-Table_2-Gene
Genes (13): CD58, CD6, CLEC16A, CXCR4, IL12A, IL2RA, IL7R, IRF8, MPHOSPH9, PTGER4, RGS1, TNFRSF1A, ZMIZ1
